Paper: PMC9882550
Source: Rummagene, which extracts columns of genes from supplementary tables. Genes are given as human symbols even where the study used another organism, and not in the table's order.

Column: nihpp-2023.01.09.23284364v1.nxml--Nearest_TSS
Caption: weight over time, and lower posterior probabilities of gain-cluster membership in all analysis strata (**Table 2**)  Lead SNPs identified from genome-wide association studies (GWAS) of posterior probability of membership in an adiposity-change cluster (high gain k1, high/moderate gain k1/k2, or high/moderate gain and steady k1/k2/k3), independent of baseline obesityH4C1FIFELZTS1SOX1NDC80APOE
Genes (5): APOE, H4C1, LZTS1, NDC80, SOX1
